Paper: PMC3989491
Gene lists read by software from the paper's tables and supplementary files (Rummagene). Names were converted to human gene symbols, whatever the organism studied; row order is not kept.

Column: supp_dst051_dst051supp_table3.xls-61_recurrrently_appearing_genes-Unnamed_1
Caption: Supplementary Data
Genes (49): RPS12, RPL31, RPL9, RPS3A, MT-ATP6, EEF1G, EIF4A2, MT-ND4, TPT1, RPS8, RPS6, RPL14, MT-CO3, MT-ND2, MT-CO2, RABAC1, RPL21, RPS13, CALR, MT-CO1, PRL, MT-ATP8, RPL12, MT-ND1, RPS18, UBA52, RPL18A, RPS16, GPX3, FSHB, LHB, GAPDH, CHGB, CLU, RPL5, MT-ND3, RPL23A, RPS10, RPL19, RPLP0, RPS20, RPL4, RPL7, UCHL1, NNAT, CGA, ACTB, MT-CYB, UBB
